Paper: PMC13813726
Gene lists read by software from the paper's tables and supplementary files (Rummagene). Names were converted to human gene symbols, whatever the organism studied; row order is not kept.

Column: 12014_2026_9628_MOESM1_ESM.xlsx-TableS1_TrainingSetIDSummary-sample; 12014_2026_9628_MOESM1_ESM.xlsx-TableS2_TrainingSetQuantSummary-sample; 12014_2026_9628_MOESM1_ESM.xlsx-TableS4_TrainingSetResults-sample
Genes (13): H1-0, HM13, HSPB8, KRT15, KRT16, KRT18, KRT19, KRT20, KRT23, KRT24, KRT25, KRT26, KRT27
